Paper: PMC10688387
Gene lists read by software from the paper's tables and supplementary files (Rummagene). Names were converted to human gene symbols, whatever the organism studied; row order is not kept.

Column: nihms-1941570.nxml--Gene_expression_level_change
Caption: and 188 non-seed proteins. The results of topology regarding regulatory connectivity are summarized in **Table 2**  Regulatory connectivity and betweenness centrality(Both specimens)TobiSkiSnoTGFB1KLF2ERFRESTc-myc
Genes (5): KLF2, ERF, MYC, REST, TGFB1

Column: nihms-1941570.nxml--Nodes
Genes (5): SBNO1, ERF, REST, TGFB1, KLF2
